Source: Rummagene, which extracts columns of genes from supplementary tables. Genes are given as human symbols even where the study used another organism, and not in the table's order.

Genes (16): ALDH1L1, ANGPT2, AQP1, BMP2, EYA1, GATA3, HNF1B, ITGA8, JAG1, KDR, MAFB, NPHS1, PECAM1, SALL1, SLCO4C1, VLDLR
Column: ijms-25-00682.nxml--Genes
Caption: GAPDH expression and analyzed using the ΔΔCt method. The primers used are listed in **Table 1**  The primer sequence of real-time PCRGATA3EYA1VLDLRSLCO4C1JAG1BMP2SALL1ITGA8KDRANGPT2AQP1HNF1BNPHS1MAFBALDH1L1CD31

Paper: PMC10779635
